Source: Rummagene, which extracts columns of genes from supplementary tables. Genes are given as human symbols even where the study used another organism, and not in the table's order.

Genes (73): LEPR, POC5, TFAP2B, GP2, TRHR, LINGO2, HNF4G, ADCY9, ZPR1, HOXC13, IRS1, KCTD15, LYPLAL1, RPTOR, GNAT2, NRXN3, ABO, SLC39A8, ZZZ3, TNNI3K, MAF, THNSL2, GNPDA2, MC4R, ADCY3, TMEM18, COL4A1, ADAMTS9, MSRA, NEGR1, PTBP2, KCNMA1, POMC, LY86, GLYAT, GIPR, SPATA31H1, WHRN, SH2B1, HOXB5, BDNF, CCDC121, MATK, HS6ST3, PRKCH, GCKR, SEC16B, CDKAL1, OLFM4, VEGFA, KLF9, COBLL1, MTCH2, LPIN2, RASGEF1A, PACS1, MSTN, ZNF608, CPEB4, RSPO3, ETV5, RREB1, NFE2L3, TMEM229B, RPL27A, FTO, PCSK1, GALNT10, FANCL, CADM2, GPRC5B, MAP2K5, PRKD1
Column: pone.0134649.s015.xlsx-119-Table_S2_Summary_of_previously_published_genome-wide_significant_P_5_00x10-8_adiposity_signals_in_IRASFS
Caption: the IRASFS. Among these, 116 SNPs were directly genotyped or successfully imputed in IRASFS (**S5 Table**)  Summary of previously published genome-wide significant (P<5.00x10-8) adiposity signals in IRASFS.(XLSX)  Click here for additional data file

Genes (5): C2orf80, ZGRF1, PIKFYVE, IDH1, PTH2R
Column: pone.0134649.s011.xlsx-Sheet1-Unnamed_4
Caption: at these loci in the IRASFS cohort did not identify additional statistically significant variants (**S1 Table**)  Summary of de novo genotyping in IRASFS.(XLSX)  Click here for additional data file

Genes (29): IDH1, PDE1C, LCORL, PRDM7, SPMIP2, DCHS2, LTV1, PAPPA2, WDR27, ENG, TNKS2, OR5AK2, B4GALNT2, PCNX1, PLA2G4D, NIN, C2orf80, BLTP1, CRYGD, CRYBG2, CTSH, NLRP6, TRAF3, SHF, TOX2, SUN5, BAIAP2L1, PIKFYVE, NLRX1
Column: pone.0134649.s014.xlsx-all_snps-Unnamed_21
Caption: (rs34218846) was not significant (WAIST PADD = 0.45) with an opposite direction of effect (**S4 Table**)  Summary of de novo genotyping in IRAS.(XLSX)  Click here for additional data file

Paper: PMC4658008
